Source: Rummagene, which extracts columns of genes from supplementary tables. Genes are given as human symbols even where the study used another organism, and not in the table's order.

Genes (10): CCL5, CCR5, CSF2, FLT4, IL6, KDR, NRP1, NRP2, VEGFA, VEGFC
Column: srep12133.nxml--Pro-metastatic_factor
Caption: run on large cohorts of gene expression data from 638 primary tumors in TCGA (**Table 2**)  Correlation between gene expression of pro-metastatic ligand and receptor pairsRIL6CSF2 (GMCSF)GMRB (CSF2RB)CCL5VEGFANRP1VEGFCNRP2

Genes (13): CCL5, CCR5, CSF2, CSF2RA, CSF2RB, FLT4, IL6, IL6ST, KDR, NRP1, NRP2, VEGFA, VEGFC
Column: srep12133.nxml--TCGA

Genes (6): CCL5, IL6, NRP1, NRP2, VEGFA, VEGFC
Column: srep12133.nxml--Ligand

Paper: PMC4648401
